Paper: PMC11674240
Source: Rummagene, which extracts columns of genes from supplementary tables. Genes are given as human symbols even where the study used another organism, and not in the table's order.

Column: cells-13-02107.nxml-Table_1-Name
Genes (32): PML TRIM11 TRIM14 TRIM15 TRIM16 TRIM17 TRIM21 TRIM22 TRIM23 TRIM24 TRIM25 TRIM27 TRIM28 TRIM29 TRIM3 TRIM31 TRIM32 TRIM33 TRIM36 TRIM37 TRIM40 TRIM44 TRIM47 TRIM50 TRIM52 TRIM54 TRIM55 TRIM58 TRIM59 TRIM65 TRIM69 TRIM7

Column: cells-13-02107.nxml-Table_2-Name
Genes (24): PML TRIM11 TRIM14 TRIM15 TRIM21 TRIM22 TRIM23 TRIM24 TRIM25 TRIM27 TRIM28 TRIM29 TRIM3 TRIM31 TRIM32 TRIM33 TRIM37 TRIM44 TRIM47 TRIM50 TRIM54 TRIM55 TRIM59 TRIM69
